Paper: PMC12530595
Source: Rummagene, which extracts columns of genes from supplementary tables. Genes are given as human symbols even where the study used another organism, and not in the table's order.

Column: pgen.1011876.s001.xlsx-Sheet_1-Unnamed_1
Genes (771): AAAS, AARS1, ABCA12, ABCA4, ABCC2, ABCC6, ABCC8, ABCD4, ABCG8, ABHD12, ACAD9, ACADM, ACADS, ACADVL, ACAT1, ACE, ACO2, ACSF3, ACY1, ADA, ADA2, ADAMTS13, ADAMTS17, ADAMTS2, ADAMTSL2, ADAMTSL4, ADCY10, ADGRG1, ADGRV1, ADSL, ADSS1, AEBP1, AFG2A, AGA, AGL, AGRN, AGXT, AHSG, AICDA, AIMP1, AIRE, AK2, ALDH3A2, ALDH7A1, ALG1, ALG3, ALG8, ALG9, ALMS1, ALOX12B, ALOXE3, ALPK3, ALPL, ALS2, AMT, ANO10, ANO5, AP1S1, AP3B2, AP4E1, AP4S1, AP5Z1, APOB, ARG1, ARL13B, ARL2BP, ARSA, ARSB, ASAH1, ASL, ASPM, ASS1, ASTN2, ATAD1, ATF6, ATIC, ATM, ATP2C1, ATP6V0A2, ATP7B, ATP8B1, AUH, AURKC, B3GALNT2, B9D1, BBS1, BBS10, BBS12, BBS2, BBS4, BBS7, BCAT2, BCHE, BCKDHA, BCKDHB, BCS1L, BEST1, BRAT1, BRCA1, BRCA2, BRIP1, BTD, BUB1B, C19orf12, C6, C8A, C9, CABP4, CACNA1B, CACNA1G, CACNA1S, CAPN1, CAPN10, CAPN15, CAPN3, CARD9, CASP8, CC2D1A, CC2D2A, CCDC39, CCDC40, CCDC8, CCN6, CD247, CD27, CD46, CD63, CDAN1, CDC45, CDH23, CDHR1, CDK5RAP2, CDKN2A, CDT1, CEACAM16, CENPE, CEP104, CEP152, CEP164, CEP250, CEP290, CEP55, CEP57, CEP78, CFAP410, CFAP43, CFAP74, CFHR1, CFI, CFTR, CHAT, CHEK2, CHRND, CHRNG, CIB2, CIITA, CLASP1, CLCN1, CLCNKB, CLN5, CLRN1, CNGA1, CNGA3, CNGB1, CNGB3, COASY, COCH, COG1, COG5, COG8, COL11A2, COL4A3, COL7A1, COL9A1, COLQ, COQ4, COQ8A, COQ8B, COX15, CPAMD8, CPLANE1, CPOX, CPS1, CPT2, CRB1, CRB2, CRPPA, CRTAP, CRX, CSF3R, CSPP1, CTC1, CTNS, CTRC, CTU2, CUBN, CUL7, CYBC1, CYGB, CYP11A1, CYP11B2, CYP17A1, CYP19A1, CYP1B1, CYP24A1, CYP27A1, CYP27B1, CYP4V2, CYP7B1, D2HGDH, DCAF6, DDHD2, DDX11, DDX41, DEGS1, DGUOK, DHCR7, DHODH, DIS3L2, DLL3, DMGDH, DNAAF1, DNAAF3, DNAAF4, DNAH1, DNAH11, DNAH17, DNAH5, DNAH8, DNAH9, DNAJC12, DNHD1, DNM1L, DNMT3A, DOCK6, DOK7, DONSON, DPAGT1, DPY19L2, DPYD, DPYS, DRC4, DSC2, DSG4, DSP, DTNBP1, DUOX2, DUOXA2, DYM, DYNC2H1, DYNC2I2, DYNC2LI1, DYSF, EARS2, ECHS1, EIF2AK3, EIF2AK4, EIF2B2, EIF2B3, EIF2B4, EIF2B5, ELAC2, ELP1, EMC1, EMC10, ENPP1, EPB42, ERBB3, ERCC1, ERCC2, ERCC3, ERCC4, ERCC5, ERCC6, ESCO2, ESPN, ETFA, ETFDH, EVC, EXPH5, EYS, F11, F5, F7, FAH, FAN1, FANCA, FANCC, FANCD2, FANCG, FANCI, FANCL, FASTKD2, FBXL4, FBXO7, FERMT1, FERRY3, FGA, FGF3, FH, FKBP14, FKRP, FLG, FLNB, FLVCR1, FMO3, FOXRED1, FRAS1, FUCA1, G6PC1, G6PC3, GAA, GALC, GALE, GALK1, GALNS, GALNT3, GALT, GAMT, GATA2, GATB, GBA1, GBA2, GBE1, GCDH, GCH1, GCK, GCM2, GFER, GFM1, GGCX, GHRHR, GJB2, GJB6, GLB1, GLDC, GLE1, GLMN, GMPPB, GNAS, GNPAT, GNPTAB, GNRHR, GOSR2, GPAT2, GPHN, GPNMB, GPSM2, GRIA4, GRK1, GRM6, GSTT2, GUCY2D, GUSB, GYG1, GYS2, HACE1, HADHA, HADHB, HARS2, HBB, HEPHL1, HEXA, HEXB, HFE, HGD, HGSNAT, HIBCH, HJV, HMGCS1, HMGCS2, HNF4A, HOGA1, HPS5, HPSE2, HSD17B3, HSD17B4, HSD3B2, HSD3B7, IARS1, ICOS, IDH3B, IDUA, IFT43, IFT74, IGSF3, IL11RA, IL12RB1, IL7R, IMPG1, INPP5E, INVS, IQCE, ISCA2, ITGB2, ITGB4, JUP, KASH5, KATNIP, KCNJ1, KIAA0586, KIAA0753, KIAA0825, KLKB1, KMT2D, KPTN, KRIT1, KYNU, LAMA2, LAMA3, LAMB3, LAMC2, LAMC3, LARS1, LARS2, LCA5, LCAT, LCT, LDLR, LIAS, LIFR, LIG4, LIPA, LIPH, LMF1, LMOD3, LOXHD1, LPIN1, LPL, LRAT, LRBA, LRPPRC, LRTOMT, LUC7L2, LZTR1, MAK, MAN1B1, MAN2B1, MAN2C1, MANBA, MBD4, MC2R, MC4R, MCCC2, MCEE, MCM3AP, MCOLN1, MED17, MEGF10, METTL23, MFF, MFRP, MFSD8, MICU1, MITF, MKKS, MKS1, MLC1, MLH1, MMACHC, MMP13, MMUT, MOCOS, MOCS1, MOCS2, MPDZ, MPI, MPL, MPO, MRE11, MRPS22, MRPS34, MSH6, MSTO1, MTFMT, MTHFR, MTHFS, MTO1, MTR, MUTYH, MVK, MYH2, MYMK, MYO15A, MYO18B, MYO3A, MYO5B, MYO7A, MYOC, MYOT, NAGA, NAGLU, NALCN, NARS2, NBAS, NDUFAF5, NDUFAF6, NDUFS7, NDUFV1, NDUFV2, NEB, NEU1, NEXN, NF1, NGLY1, NHLRC1, NIPBL, NLRP5, NMNAT1, NOTCH3, NPC1, NPC2, NPHP1, NPHP3, NPHS1, NPHS2, NSMCE2, NTHL1, NUBPL, OAT, OBSL1, OCA2, ODAD1, ODAD4, OPLAH, OPTN, ORC4, OSGEP, OSTM1, OTOA, OTOF, OTOG, OTOGL, OTUD6B, P2RY12, PADI3, PAH, PCBD1, PCDH15, PCNT, PDZD7, PEPD, PEX1, PEX12, PEX16, PEX19, PEX2, PEX6, PEX7, PFKM, PGAP1, PGM3, PHF3, PHKB, PHYH, PIDD1, PIEZO1, PIEZO2, PIGG, PIGN, PJVK, PKD1, PKHD1, PKLR, PKP2, PLA2G6, PLD1, PLK4, PLPBP, PMM2, PMS2, PMVK, PNKP, PNP, PNPLA6, PNPLA8, PNPO, POLG, POLR1C, POLR3A, POLR3B, POMP, POMT1, POMT2, PPIB, PRDM5, PRF1, PRKN, PRMT7, PROC, PROM1, PRPH2, PRRT2, PRSS56, PTGIS, PTS, PYCR1, PYGM, PYROXD1, QARS1, RAB23, RAB3GAP1, RAD50, RAD51B, RAD51C, RAG1, RAG2, RAPSN, RARS2, RCBTB1, RDH5, RECQL, RECQL4, RGS9, RIMS1, RLBP1, RMND1, RNASEH2B, RNASET2, RNF168, ROBO4, RPE65, RPGRIP1, RPGRIP1L, RRM2B, RSPH1, RSPH3, RSPH4A, RTEL1, RTTN, RXYLT1, SACS, SAR1B, SBDS, SCARB2, SCLT1, SCN4A, SDHC, SEC23B, SEC24D, SEPSECS, SERPINA1, SERPINC1, SERPINF1, SETX, SGO1, SGSH, SI, SIL1, SKIC3, SLA, SLC12A3, SLC12A6, SLC13A5, SLC17A5, SLC19A1, SLC19A3, SLC22A5, SLC24A1, SLC25A12, SLC25A13, SLC25A15, SLC26A2, SLC26A4, SLC27A4, SLC2A10, SLC34A3, SLC38A8, SLC3A1, SLC45A2, SLC4A11, SLC52A2, SLC52A3, SLC6A19, SLC6A5, SLC7A7, SMARCAL1, SMPD1, SOS1, SPAG1, SPEF2, SPG11, SPG7, SPINK5, SPR, SRD5A2, ST3GAL5, STRADA, STRC, STXBP2, SUOX, SYNE1, SYNE4, SYNJ1, SZT2, TBC1D24, TBCD, TBX4, TCIRG1, TCTN2, TCTN3, TECPR2, TECRL, TECTA, TET2, TG, TGFBI, TGM1, TGM5, THOC6, TIMMDC1, TLE6, TMEM107, TMEM216, TMPRSS3, TMPRSS6, TNFRSF13B, TNNT2, TOGARAM1, TP63, TPK1, TPO, TPP1, TPRN, TREM2, TRHR, TRIM37, TRIOBP, TRIP11, TRIT1, TRMT10C, TRMU, TRPM1, TRPV6, TSEN2, TSHB, TSHR, TSPAN1, TSPEAR, TTC21B, TTC7A, TTI2, TTLL5, TTN, TUBB8, TYMP, TYR, UBE3B, UNC13D, UROS, USB1, USH1C, USH1G, USH2A, VAC14, VHL, VLDLR, VPS13A, VPS13B, VPS13D, VWF, WDR19, WDR35, WDR62, WFS1, WNK1, XPNPEP3, XRCC4, ZFYVE26, ZNF335, ZNF469

Column: pgen.1011876.s002.pdf-0-Gene
Genes (16): BRCA1, BRCA2, CTNS, DMPK, FAH, FXN, HBB, HEXA, HFE, KRT5, LDLR, PABPN1, PAH, SACS, SLC12A6, WNK1

Column: pgen.1011876.s002.pdf-1-LRPPRC
Genes (10): APOE, CFTR, CTNS, CYP27B1, FMR1, HAL, HFE, LDLR, PKLR, SARDH

Column: pgen.1011876.s002.pdf-2-Gene
Genes (9): BSG, CC2D2A, CEP290, CTNS, DOK7, ETFA, GALNS, SGO1, UROS
